Paper: PMC9893928 (part 3 of 3)
Source: Rummagene, which extracts columns of genes from supplementary tables. Genes are given as human symbols even where the study used another organism, and not in the table's order.

Column: Table_6.csv--gene
Caption: based on TNM classification of TCs ( Figures 3A-C ; Figures S3A, B and **Table S6**)  Click here for additional data file
Genes (744): ABHD17C, ABHD5, ABI3, ABRACL, ACKR3, ACP5, ACSL1, ACSL4, ACTG1, ADA, ADA2, ADAM19, ADAP1, ADAR, ADCY7, ADD3, ADGRE5, ADISSP, AGTRAP, AHNAK, AIF1, AKNA, AKR1A1, ALDH2, AMPD3, ANKRD13D, ANKRD22, ANKRD28, ANKRD44, ANP32B, ANPEP, ANXA5, AOAH, AP1S2, APOBEC3A, APOBEC3G, APOC1, APOC2, APOE, APOL6, AQP9, AREG, ARF6, ARHGAP18, ARHGAP45, ARHGAP9, ARHGDIB, ARHGEF1, ARID5B, ARL4C, ARL8B, ARPC3, ASAH1, ASAP1, ASGR1, ATF5, ATG16L2, ATOX1, ATP13A3, ATP2B1, ATP5MC2, ATP5MF, ATP6V0C, AXL, BAG1, BASP1, BAZ1A, BCAT1, BCL2L11, BHLHE40, BIN2, BIRC3, BLVRA, BLVRB, BNIP3, BNIP3L, BST2, BTG1, BTG2, C11orf21, C19orf38, C1QA, C1QB, C1QBP, C1QC, C1orf122, C1orf162, C1orf54, C3, C5AR1, CA12, CALHM6, CALM2, CALR, CAPG, CARS2, CAST, CAT, CCDC69, CCDC88B, CCL2, CCL20, CCL3, CCL3L1, CCL5, CCL8, CCNL1, CCNY, CCR7, CD163, CD1D, CD274, CD300E, CD302, CD33, CD36, CD37, CD38, CD40, CD44, CD52, CD55, CD59, CD63, CD69, CD74, CD81, CD82, CD83, CD86, CD9, CD93, CDA, CDC42EP3, CDKN1C, CELF2, CEMIP, CES1, CFD, CFP, CKLF, CLEC12A, CLEC7A, CLIC1, CMPK2, CNDP2, CNPY3, CORO1A, COTL1, COX5A, COXFA4, COXFA4L3, CPD, CPPED1, CRADD, CREG1, CRIP1, CRTAP, CSF1R, CSF3, CSF3R, CSGALNACT2, CSK, CSNK1E, CSRNP1, CST3, CST7, CSTA, CSTB, CTSC, CTSD, CTSH, CTSL, CTSS, CTSZ, CX3CR1, CXCL1, CXCL10, CXCL11, CXCL2, CXCL3, CXCL5, CXCL8, CXCL9, CXCR4, CYBB, CYP1B1, CYRIB, CYSTM1, DBI, DDX60, DENND10, DENND1B, DLL1, DNAAF1, DNAJB1, DNAJC3, DOK2, DRAM1, DRAP1, DTX3L, DUSP1, DUSP4, DUSP5, DUSP6, DYNLT1, EBI3, EDN1, EEF2, EGR1, EGR2, EIF2AK2, EIF3E, EIF4B, ELL2, EMP1, EPSTI1, EREG, ERICH1, ERO1A, ERP29, ERRFI1, ETV3, EVI2B, F3, FAH, FAM107B, FBP1, FBXL5, FBXO6, FCGR1A, FCGR2B, FCGR3A, FCGRT, FCN1, FES, FFAR2, FGD2, FGL2, FGR, FLOT2, FLT1, FN1, FNBP1, FNIP2, FOS, FOSB, FPR1, FPR3, FSCN1, FTH1, FXYD5, FYB1, G0S2, GABARAPL1, GABBR1, GADD45B, GAPDH, GAS7, GBP1, GBP4, GBP5, GCH1, GDI2, GIMAP1, GIMAP4, GIMAP7, GK, GMFG, GMPR, GNB4, GNG2, GNG5, GNS, GPBAR1, GPNMB, GPR137B, GPR157, GPR183, GRAMD1A, GRK2, GRK3, GRN, GSN, GSTK1, H1-2, H2AC6, HACD4, HAMP, HAPLN3, HAVCR2, HBEGF, HELZ2, HERC5, HES1, HES4, HIGD2A, HILPDA, HK3, HLA-DMA, HLA-DMB, HLA-DPA1, HLA-DPB1, HLA-DQA1, HLA-DQA2, HLA-DQB1, HLA-DRA, HLA-DRB1, HLA-DRB5, HMGB2, HNRNPH1, HNRNPU, HPCAL1, HPSE, HSD17B11, HSH2D, HSP90AB1, HSPA1A, HSPA1B, HSPA8, HSPB1, HSPE1, HVCN1, HYCC1, ICAM1, ICAM3, IDH2, IDO1, IER2, IFI16, IFI27, IFI30, IFI35, IFI44, IFI44L, IFI6, IFIH1, IFIT1, IFIT2, IFIT3, IFITM1, IFITM2, IFITM3, IGFLR1, IL18, IL1A, IL1B, IL1R1, IL1RN, IL23A, IL24, IL2RA, IL3RA, IL4I1, IL6, IL7R, INHBA, INSIG2, IRF1, IRF2BP2, IRF7, IRF8, ISG15, ISG20, ITGAL, ITGAX, ITGB1, ITGB2, ITGB8, ITM2B, IVNS1ABP, JAK1, JAK2, JAKMIP2, JAML, JMJD1C, JUN, JUNB, JUND, KCNE3, KCTD12, KDM6B, KLF10, KLF2, KLF4, KYNU, LAMB3, LAMP3, LAMTOR4, LAP3, LCP2, LGALS2, LGALS9, LIMD2, LMNB1, LPP, LRG1, LRRC25, LRRK2, LSP1, LST1, LTA4H, LTB, LY6E, LYSMD2, LYST, LYZ, MAFB, MAP3K1, MAP3K3, MAP3K8, MARCKS, MARCO, MCEMP1, MCOLN2, MEF2A, MEGF9, MET, MGST1, MGST3, MICOS10, MIDN, MIF, MIS18BP1, MMP1, MMP10, MMP12, MMP14, MMP19, MMP9, MNDA, MPEG1, MPZL1, MS4A6A, MSANTD3, MSR1, MT1E, MT1F, MT1G, MT1M, MT1X, MT2A, MUCL1, MX1, MX2, MYD88, MYL12A, MYO1F, MYOF, NAA38, NACA, NAP1L1, NAPA, NAPRT, NCF1, NCF2, NDRG1, NDUFA3, NDUFB2, NFAM1, NFAT5, NFE2, NFIL3, NFKB1, NFKBIZ, NINJ1, NLRP3, NME2, NMI, NOP53, NPC1, NPC2, NR3C1, NR4A1, NRGN, NRIP3, NT5C3A, NT5E, NUB1, NUP214, OAS1, OAS2, OAS3, OASL, OSBPL8, OSM, P2RY13, P2RY14, P2RY6, P4HA1, PABPC1, PABPC4, PAG1, PAK1, PALM2AKAP2, PAPSS2, PARP10, PARP14, PARP9, PARVG, PDE4B, PDE4D, PDE4DIP, PECAM1, PELI1, PFDN5, PGLS, PHACTR1, PHF11, PHLDA1, PHLDA2, PHPT1, PID1, PKN1, PLAC8, PLAUR, PLBD1, PLCB2, PLEKHO1, PLIN2, PLXNB2, PML, PMP22, PNP, PNPT1, POLE4, POU2F2, PPA1, PPBP, PPIA, PPIB, PPIF, PPM1F, PPM1K, PPP1R14A, PRAM1, PRDX1, PRNP, PSMA2, PSMA3, PSMA4, PSMA5, PSMB10, PSMB8, PSMB9, PSME1, PSME2, PSTPIP1, PTGES, PTGS2, PTMS, PTPN1, PTPN18, PTPRC, PTX3, PYCARD, QSOX1, RAB11FIP1, RAB13, RAB8B, RABGAP1L, RALA, RAN, RAP1B, RAPGEF2, RARA, RASGRP2, RASSF2, RBCK1, RBP7, RBX1, RCAN1, RCSD1, REL, RGL1, RGS1, RGS10, RGS18, RGS19, RHOB, RIGI, RIN2, RIPOR2, RNASE1, RNF130, RNF144B, RNF213, RNH1, RNPEPL1, RRAS, RRP12, RSAD2, RTCB, RTN3, RUNX3, S100A12, S100A4, S100A8, S100A9, S100B, S1PR4, SAMD9, SAMD9L, SAMHD1, SAMSN1, SAP18, SCIMP, SCPEP1, SDC2, SDC4, SECTM1, SELL, SELPLG, SEPTIN7, SEPTIN9, SERPINB1, SERPINB2, SERPINB9, SERPINF1, SERPING1, SFT2D2, SGK1, SHFL, SIRPB1, SLAMF1, SLAMF7, SLAMF8, SLAMF9, SLC11A1, SLC16A10, SLC24A4, SLC25A37, SLC39A8, SLC7A11, SLC7A7, SLCO2B1, SLCO4A1, SMAP2, SMCHD1, SMDT1, SMOX, SMS, SNAPC1, SNRPG, SNX3, SNX9, SOCS3, SOD2, SORL1, SP110, SP140, SPATS2L, SPINT2, SPN, SPP1, SRGAP2, SRP14, SSB, SSH2, ST14, ST3GAL1, STAT1, STAT2, STAT4, STAT6, STXBP2, SUB1, SULT1A1, TALDO1, TAP1, TAP2, TCEAL9, TCF7L2, TESC, TFRC, TGFB1, TGFBI, THBD, THBS1, TIMP1, TKT, TLE5, TLR1, TLR10, TLR4, TM4SF1, TMEM154, TMEM176A, TMEM176B, TMEM50A, TMPO, TMSB10, TMSB4X, TMT1A, TNF, TNFAIP2, TNFAIP6, TNFAIP8, TNFRSF1B, TNFRSF21, TNFRSF4, TNFSF10, TNFSF13B, TNFSF15, TNIP3, TRAF1, TRAF3IP3, TRIB1, TRIM22, TSC22D1, TSPO, TUBA1A, TUBA1B, TXN, TXNIP, TYMP, UBE2L6, UBE2R2, UBXN11, UCP2, UNC93B1, UPP1, UQCR10, USP15, USP18, UTRN, VAMP5, VAMP8, VASH1, VCAN, VEGFA, VMP1, VSIR, WARS1, WAS, WSB1, WTAP, XAF1, XRN1, YWHAH, ZFAND5, ZFP36, ZFP36L1, ZFP36L2
